Paper: PMC12721125 (part 32 of 164)
Source: Rummagene, which extracts columns of genes from supplementary tables. Genes are given as human symbols even where the study used another organism, and not in the table's order.

Column: peerj-13-20467-s006.xlsx-c5_go_v2023_2_Hs_symbols-Unnamed_82
Genes (1691): BEND3, MDM2, MRPS17, HSBP1, IL18, BEND6, CFAP263, SOFU1, ARHGEF2, BCHE, BACE1, SIRT2, CST3, EHD3, DKK1, MAPK13, CDK5R1, ARFGEF2, MADD, RPS19, YTHDF2, ANKLE1, SMAD4, TLR3, FERMT2, HNRNPU, CHRNB2, NABP1, CELF1, CLCN3, NOD1, VPS18, SIGLEC10, RBM8A, IFNG, RAD51D, NABP2, NPTN, SUMO1, EYS, METTL1, LAMTOR1, TMSB15B, IL5, PID1, RXYLT1, SNX18, EDEM1, SCN10A, MKKS, NOP53, SLC16A2, ARF4, SPDYA, CLASP2, HLCS, PAOX, FGF2, CTNNA2, DNAJB2, DEFB104B, MSX2, SNX4, SLC27A4, SDC4, PLA2G3, SHMT1, TAF9, COL23A1, CCL17, SPTBN4, ARHGAP26, EXT2, CARTPT, SLC12A7, ZDHHC9, GNPAT, MLN, ATP5MC3, SMAD1, CXCL8, CTAGE15, DBI, CEL, IFT22, PQBP1, CBR4, CCAR2, OPRL1, KCNE1, CACNB3, HMGCR, ZNF541, ITGB6, HTR2A, BCAS3, CTSC, ARHGAP33, ECHDC2, SPHK1, CMTM8, CDKL2, ATP6AP2, STX17, PHF8, SLC25A21, KLF7, CASP3, PAX8, PGR, SEMA7A, IL4R, VPS33B, BMP7, ATAT1, OR5T1, LIPA, LILRB1, VAMP3, FBP1, APOA1, PRKCZ, BRD8, FERMT1, USP44, BCKDHB, NTRK1, STMN1, CAV3, NEUROD2, PDE3A, GKN1, DLG1, RPS3, PCNT, ATG2B, CACNG7, BBS2, TXNRD2, CIB2, ESRP1, NEU1, ASAP3, MTHFS, OBSL1, CDH11, FMR1, MICA, PRKG1, TENT5A, VPS11, THBS1, FLRT3, SMAD2, AOC2, SYT9, EHD2, FBH1, COL8A2, AKAP11, DACT1, ZFAND1, ADGRF5, NDUFV3, CD1C, HLA-DPB1, POSTN, GAS6, ING1, OSR1, BCLAF1, ATP6V0A1, RRS1, MARCHF7, GRIN2D, HPX, TMEM33, TALDO1, ZPR1, NOS1, APOA5, FMO2, SEMA4F, EVI5L, CASK, SLC25A13, USP19, HOMER1, PCDHB13, FLOT1, PLCE1, MTOR, DDRGK1, ELSPBP1, CEACAM1, TFEB, GLI1, CPT1C, MTIF3, PDLIM5, CRKL, CALM1, H3C14, LZTS2, DLL1, CALM2, TRIM25, NLRP6, RIPK2, MICALL2, DDX3X, NR2E1, CX3CR1, SLC31A1, SERPINE1, NOX4, CHST15, RUNX1, HMGB2, HADH, SETD7, CFAP43, FASTKD1, CPNE1, CSAD, DCSTAMP, IL12B, SCP2, STIM1, NR3C1, RGS9, DHX16, GCN1, ACSM4, OSBPL5, TNFRSF11A, REN, MTUS1, AIG1, TRAT1, APPL1, GSK3B, MID1, CYP8B1, NUP133, NPPC, SLC45A3, TMBIM1, ALDH1A2, SHANK3, DNMT3A, FCER1G, PARP3, CATSPER1, DPF3, SEC23IP, IGF1R, CDC42, WDR45, GNAI1, NEFM, SNRPD3, ISL1, VPS72, SOX17, P2RX7, KCNA3, NANOS2, KDM1A, DRC4, CTNND2, MYO10, CPNE3, UBE2I, ATP6V1F, HOXB8, GLE1, FGL2, ARHGEF10L, PPP4R1, ITGB1, CADM4, PPT1, HUS1B, TAF10, ZWILCH, CD177, TSNAX, RAPGEF3, CD9, GATA3, BTG2, ETV1, KASH5, RELL2, NDUFS1, PIGF, TESK1, LATS1, CHST7, CIB1, ESR1, TNFSF18, GNA15, SLC37A3, MAP3K3, SHH, TWIST1, LHX1, ELK1, SETD6, POLQ, PTGER4, RHEX, RALB, MSX1, PKP2, FBXL20, PKN1, CLEC7A, F11R, CHMP5, FSCB, CCNF, CACNG3, INHBA, CCR2, CHD5, TNFAIP3, TNF, SDCBP, CDK16, MED12, SLC6A20, CTLA4, HNRNPR, PIKFYVE, GLTPD2, PROM1, CNOT1, SETX, HSP90AA1, CGA, GOLGA8J, BIRC3, HSPE1, CENPL, CCT6A, KCNAB3, TREM2, SLIT3, BDKRB1, H1-1, USP28, BET1, SLC16A10, COL11A1, KMT5B, NELFA, AQP1, LIN7A, WNT4, DGKG, PIK3CD, CX3CL1, P2RY6, CDC42EP1, GH1, ARPIN, MYBPC3, SETD2, F2R, ZMYND8, CCDC24, ATP1B2, SMO, BRAF, ERC1, SQLE, EIF2S1, NKX2-2, SESN2, PCTP, WNT11, DVL1, FAM3C, CALU, MAN1A2, SLC6A4, EYA1, MFSD2A, LEF1, TRPC4, MZT1, TGFB1, HRG, DMRTA2, NLRP3, EPGN, ANO1, UBE2L6, TBXAS1, APPL2, CPEB2, CR2, COPB2, RAP1B, WNT3A, MAD1L1, COG5, CST6, SERPINF2, MESP1, CTSD, FOLR1, STUB1, C1QB, WFS1, HTR2B, NKX3-2, ATP6V1G1, MDH1, ARHGAP25, IL1A, CKAP5, CHRNA7, KLRC4-KLRK1, BNIP3L, LMOD1, HCRT, SKAP1, CLU, HOXA13, HPGDS, CACNG5, DGKQ, TXN, DRAM2, SEC24C, GATA2, CLTB, ENG, PPARGC1A, CARMIL1, NOG, SLC9A3, SQSTM1, SYT8, NDUFB5, NMUR2, NDUFC2, P2RX4, ZFPM1, TLR1, CLEC12B, RAB11B, MMP3, ECT2, ING5, BUB3, EPHB2, TANC1, CDC20, TMOD1, SREBF2, CD63, KCNA1, BAZ1B, CCL19, TRPC1, CCL28, OGDH, LHX2, RANBP9, EIF2B1, ATP1B3, AUTS2, FKBP10, UGT8, RHBDD1, ARL2, DDX6, ARHGAP17, PIK3R1, LRP5, S100A10, ST3GAL1, LSM6, PLXNA1, HEMK2, PAFAH1B1, DMRT1, DECR2, NPM2, MTLN, CRHBP, DDIT4, CARD11, MFN1, ATP5MC1, NPBWR1, THRAP3, LHFPL5, BRD4, KDSR, NLRP2, SH3BP1, IKBKB, KCNA6, NUDC, MAP3K13, EP300, AP3D1, PASK, SOX4, NADK, CELSR1, EPHB1, SLC35F1, SERPINB9, IGF2BP2, NUFIP1, NCLN, SAMHD1, PLAU, GORASP1, GAL, NUP88, C4A, ANXA4, MYMX, GRIK4, FANCA, ENPP2, TSC2, SCARB1, KMO, BCL10, CPS1, FOXC1, KDM4C, MARVELD3, DAB2IP, SIRT1, PLAGL2, MTX3, NOX1, PDGFC, MYO1B, PCSK9, AP3M2, WDR70, USP25, CD74, MAPK14, MED30, PJA2, CLEC4D, WNT5A, EPHA4, FFAR1, GNA12, VIP, REXO4, CCNI, APLNR, NRP1, PYDC2, MAPK8IP2, CXCL14, FUS, NLRP7, EIF2B4, NACC1, PTPRJ, GCH1, FFAR4, DCK, CCNA2, ZDHHC16, IFI35, PLAAT5, PLD6, EPS15, ANTKMT, PRMT6, BMPR2, HSPA5, LPCAT3, AURKB, DUSP6, CTSL, PRR7, ASGR1, RAB39A, RASGRP2, CLOCK, CXCL17, PDK3, INPP1, PIGN, STX3, CHRNE, IST1, PRODH, CDH2, EXOC8, GTF2H2, M6PR, LPAR1, DAGLA, CACNG6, ACSL6, HDAC9, SNX27, CD300A, MGRN1, SLC7A3, LONP1, SLC7A6, TSLIG3A, PAXIP1, ZBTB20, PCNA, APLP1, SLC25A11, CCL21, GDI1, TBL1XR1, IL10, CHADL, DMAP1, ZEB2, ATP5PF, CREB3L4, VSTM4, PRKAB1, NPM1, CCT5, TDRD5, ANXA8, AMACR, FLG2, CDK5, PTAFR, AKR1C2, SIX1, SLC35B2, TSC1, ENTHD1, GHSR, TIMM23, RNF180, CLDN11, GAP43, LMCD1, GLUL, SRF, SLC2A10, PKD1, NLRX1, NUP214, CTNNBIP1, CACNA1C, H3C2, TREX1, CA9, SLC24A2, CRLF1, EFNB2, CD6, IFNL4, ITGA2, SLC20A2, CLEC5A, RAB3GAP2, KCTD13, KCNV1, HOXA10, MAN2A1, RHOA, CDK1, HOXA11, TEAD1, TGM1, PSMC1, SOX1, CDC37, ANAPC2, DBR1, PIN1, PIK3R2, SLC29A4, TLR4, DEFA5, IDI2, TIMM23B, PIP4K2B, BCL2, DRAXIN, GPC3, PLA2G4E, MRPL57, FGF9, CEBPA, CHST2, RBM4, BAX, BCL2L1, IDO1, EXOSC4, CETN1, PTK2B, PAX6, IQCE, DRD5, NDUFC2-KCTD14, AOC3, MIA3, DDX42, AP1S1, GAPT, CCN1, DNAAF4, GREM1, EFNB3, LPAR6, NDUFA6, FOXL2, HSPA4, FSCN2, PROX1, LARP1B, TMF1, SCN5A, DUOX1, FUZ, DENND1A, HSPA1B, TRIM27, FURIN, GALM, ARFIP1, CACNA1A, SEMA4D, LRG1, RNF139, CXCR2, PSMF1, PTPRZ1, EIF3B, HOXB4, PYGL, LCK, POU2F3, RDH10, BTAF1, RNF144A, CAMK2B, ISG15, MAP2K4, SRPK3, SELENOF, LLGL1, SNU13, GADD45A, NCOA3, CHAF1A, GALNT3, TUBB2A, GPI, CAMK1, FOLH1, DDX21, NUMA1, FPR2, CIDEA, FANCM, TIA1, IFT46, RIMS2, CDHR2, ATG3, HFE, BAG4, GPER1, CMKLR1, ATOH7, FYN, CLASP1, DNM1L, SKIL, VEPH1, PGA3, CRX, NFE2L2, DLD, VPS54, SLC4A1, MYH6, AQP4, TOM1L1, RGPD4, KCNS1, SLC26A5, RGL2, AQP7, BORCS7, BMPR1B, FBXO33, PTGS2, VPS37D, AK4, NKX2-6, KCNJ10, GRB7, SPOCK1, SLC39A5, CD24, CHRAC1, SOCS5, MLYCD, EPB41L4B, RARS2, FN1, CEP290, KPNB1, OTOL1, HSPA1A, CDK5R2, FBLN1, GRIK2, C1QA, NEDD4, DYNLT2B, RAB4B, ROCK1, NOD2, LILRB4, NFKBIZ, ATP11C, MKRN2, ZNF335, ARID1B, SHANK2, GUCY2F, GPR65, RIPK3, SSU72L4, IL4, CHRNA3, MACROH2A1, TRPM2, MTREX, PRDM9, SH3BP4, ZFP36L1, FGD1, CORO2B, NPRL3, ZMIZ1, BDNF, ATP2B1, SLC22A3, CDKL5, P2RX1, PKD2, NDUFV2, TRAF3IP2, SMARCA2, POU4F1, POP7, CDC42EP2, ZSCAN4, SCNN1G, PTGES, SNW1, FRMD4A, BRCA1, PRKDC, TOP2A, MTM1, SLC9A4, CD40, USP17L2, PTPRC, GSTM4, CYP19A1, CACNA1S, DCT, GCGR, SERPINA1, CRK, CNTN4, KDM2A, CDC6, PER1, NGFR, ATP2C2, NAV1, TRIM38, BBS4, SLC12A4, CEACAM5, PROC, HLA-DQA1, CATSPERT, KIF11, EDNRA, GCLM, CXCL12, ATP5MG, GBGT1, COL13A1, CDC16, ZC3H12A, KRT83, SPTBN1, CXCL9, USP26, RXRA, BTNL3, SMPD1, NUDT9, IL26, COBL, ROCK2, BAIAP2, ARHGEF7, FGG, CFTR, F2RL1, FMNL2, RAD51, EFNA5, TMUB1, PRKCG, TP63, HOGA1, NDUFAF2, KAT2B, ATF6, ATP10A, WNK1, TMED3, KLHL41, CPT1A, MT3, KATNAL1, REST, PRG2, PGAM5, BMP10, SMARCD2, EGLN1, SERTAD1, AR, MADCAM1, ASXL2, CD36, GLRB, KIF20B, PARK7, GXYLT1, TAF7, UBAP2L, PHB2, IL27RA, CDH12, SPINT1, KCNQ1, NKD1, CAV1, ENTPD5, INPP5K, BMP4, FLOT2, CD47, ARFIP2, SSU72L6, FPR1, MYC, TBX21, DTNBP1, SGPL1, PYCARD, IRF1, CENPQ, ROMO1, GLIPR2, PIH1D1, VCL, SLC6A1, SDHAF4, APOC3, IRS2, BAK1, DUSP10, GNG5B, IL2RB, ARG2, GPT, CNKSR1, HPGD, CHD7, IRAG2, CLDN17, CERS2, ERLIN2, KLF4, TMEM201, TLN1, GPR183, NLGN3, CSMD1, SARM1, CHEK2, BORCS5, RPP40, OPN1SW, CDC25B, GDNF, NSUN5, MR1, EIF5, KDR, OTUD6A, CDY2A, WNK4, CST11, BTNL9, THOC7, HSD17B10, RDX, FBXW11, ERBB2, KMT2A, IL20RB, PELI1, BMP5, IL2, ST6GALNAC3, PDGFB, NFS1, DLG3, MT-CO3, DPM2, TYMS, EDNRB, AP3S1, ANPEP, HAP1, THBD, GNAQ, PRKACA, RUVBL2, KIFAP3, BCAR3, GRID2, METTL14, KAT2A, HORMAD1, PIGV, ITGB1BP1, HNF4A, MPI, SUPT5H, HCN4, MRPS7, PPP4C, UNC13C, HEY1, GPHRA, PDCD4, EXTL3, RB1, FER, SYNE1, RPS13, SCN4A, SCN4B, GDAP1, PLD4, PEAK1, TPBG, CHMP2B, SPEF1, MECP2, IVD, FBXO31, LRRC4C, ANXA1, STX6, EXOSC2, CALB1, FGA, SLC11A2, CXCR1, STK3, BAIAP3, RPL28, TYMP, ERI2, S1PR1, FARP1, SMAD3, TREML4, SZT2, ARAP3, DVL3, NAA30, KCNN3, CHM, CAPG, ARHGEF19, NUSAP1, RBBP5, ARHGAP4, MAP2K2, SLC16A3, EDN1, ITPKA, FDFT1, TBC1D25, GPR68, NCR1, AVPR2, SPRY2, DAPK3, TMEM161A, BNIP3, DNAJA1, BRCC3, GPR55, PDGFA, NHERF4, SMIM22, CUL3, HSD17B6, ITIH1, CD80, IL4I1, ANAPC10, PPP6R2, GATAD2B, FOXM1, PRSS2, BRSK1, MUC7, TRPM4, M1AP, MAP1B, CAPN2, NUP107, BMI1, CLDN10, CROCC, HAUS5, PRELID3A, GBF1, CYP3A7, DHTKD1, HOXA9, APOBEC3D, CIT, CAND1, FERMT3, HOXA7, PTGER2, TRIM21, FZD3, IL1B, TNKS2, GIGYF2, NFIB, SPAG11B, AXIN1, CCT2, CAMP, SLIT2, HDAC4, NCK1, EZH2, HNRNPH3, BRDT, POF1B, CDH3, HES1, HTT, AIFM2, CSNK2A1, OCA2, RAB8B, GPX1, YWHAE, ARF1, SMC6, AK6, KLRF2, CACNA1F, PKHD1, ARL6IP5, CRIP1, ATP1B4, ETFBKMT, GMFG, APOE, APP, RPL24, KCND2, CYP1B1, PECAM1, CTIF, CSF1, CYP24A1, MYOT, CARD18, ASPN, IRF2BP2, PLSCR4, INO80B, AVP, TRIM36, MARK2, KIF4B, DPP4, ENO1, SFRP2, GTF2B, NPEPL1, SLC7A5, HEMK1, RC3H2, ITPKB, ITGAV, SIX4, PWWP2B, PGLYRP3, C2CD4B, TGFBR2, DEAF1, IK, LZTR1, TRMT6, TRPV4, DIRAS3, ATP6V1E2, TCTA, PPP1CB, PLCG1, HYCC2, FSCN1, CLIC4, LRP1, CACNA2D1, C1R, F11, MYLK, PATL2, CCND1, ASB1, SLC39A8, PPP1R13L, DDIT3, USF2, DCTN2, CCDC61, CCR9, DGCR2, PPP3R2, CASTOR1, SEMA3E, FGF10, AREG, DAG1, RFWD3, KIF14, ATP6V0E1, SORT1, RIC1, MEGF8, DAB2, SLC22A6, RHOG, OR13C8, NSMCE2, PTPRD, JAK2, CBX6, MYH14, CELA2A, RAC1, NCAPH, TAS1R2, ANXA3, BCAP31, CCDC88A, TNRC6A, NF2, DKK4, CHRNA9, MNAT1, IGF1, LGALS3, ID2, DSG2, CD38, MTCL1, ARID2, IL33, SF3B3, PTPN2, CYB5R3, CTNNB1, DGCR8, CCDC8, PAX2, TSPAN2, GSC, PLS1, NNAT, CBL, BRCA2, CORO1C, PIBF1, ATG9B, SERPINB3, ATM, ZMPSTE24, SOX9, ADH1A, P2RY1, LIPG, DAGLB, ARSL, GAPDH, GPX8, FASTK, EFR3B, WT1, CNOT6, GNG2, ERBB3, CRPPA, TSPO, GBP7, IQGAP3, LMF1, TAFAZZIN, TERF2, CLEC4M, ARL14, MET, RP1, PINX1, IRS1, WNT1, BCL7B, HYLS1, SLC4A2, CHMP4C, GABARAPL1, EPHB3, TF, OR1D5, SRD5A2, RAB7B, NOTCH1, USP48, GSN, NOS3, MAPT, MYO16, KCNJ2, KCNB1, FMN1, METTL5, GPX4, KCNA5, IMPACT, FCN1, VPS52, RPA1, DCAF8, DRD3, ARV1, CSK, PGAM4, DISC1, DNAAF11, FTO, ECPAS, RDH12, CARD8, GIT1, SNCA, GFAP, TBC1D2B, CCL24, TAF11L10, CAPN3, ALOX12B, DAZ4, DCP1B, MTBP, ATP5MK, CYSRT1, GPR17, KCP, TP53BP1, COL4A3, CHST3, HSP90AB1, LYSMD3, CD28, MERTK, PAPLN, ERLIN1, NCOA1, LOC102724560, ELOVL2, ASH1L, CAPRIN2, STK16, KRT79, SIN3A, CADM1, LEPR, ATG16L1, NR1H3, PIGY, DDN, OR10V1, RABGEF1, C3, MSH2, FGFR4, POFUT2, GCSH, PITX1, CBX1, IGF2, MRPL58, PRCP, CD70, PROK2, ARSB, MAPK3, TYRO3, FLCN, MDK, FBXO4, IRF4, CD44, FUT4, PPP1R3B, EBI3, ATAD5, CREBBP, HDAC3, NEDD4L, NPC1, PHOSPHO1, CUX2, DEDD2, DHH, KCNK18, RBPMS2, HTR1D, GSK3A, CFL1, KLK3, ATP6V1D, ARIH2, KNDC1, CCNT2, NFYC, SLC22A5, ITGAX, CHRM1, TNFRSF10B, MUL1, TYK2, CD3E, ATF4, THBS4, DEFB109B, NPC1L1, UPP2, DGKZ, GGTLC1, ATP10B, OCSTAMP, LCMT2, PCID2, CD40LG, USB1, PINK1, CACNB2, ATP6V1B2, UCHL5, DSP, CRYAB, ATP6AP1, CDK7, LUC7L2, CLDN1, GBA1, RORC, SPAG16, MARCHF1, LPL, FOXP3, CDC42SE2, MCOLN2, GTF2H3, RRM2, EXT1, SPAST, MYOCD, CYP11B2, CEP295, KCNAB2, RPN1, ARHGEF5, ARPC1B, MALT1, COX16, PDGFRB, ATP13A2, MRPS34, CDK15, LYN, SHOC2, CD14, TEAD2, PIK3R6, SFRP4, SELENOS, FAS, SLC17A8, PLSCR3, LAMP1, BATF, CYP26C1, ANKRD13B, BCL7A, MUS81, PSMB8, FZD9, ZWINT, TMED2, JMJD8, CXCL6, SYT1, BCL11B, FES, TMX3, AKR1A1, NECAB2, SFRP1, GRK2, SGTA, BTK, SEMA3A, KCNC2, SYT4, PTPRN2, MB, TRMT44, KCNE5, SLAIN1, BTN2A2, SCAMP1, MAG, C6, RELN, UGT1A8, DPP10, ARHGAP22, TPPP2, SCN9A, SGK1, CTR9, EMC10, OR10J4, GPR137B, B3GNT5, CLSTN2, NDNF, CALB2, ATP5F1A, VAPA, SEC63, ITGB7, TWF2, ERCC1, MCPH1, BDKRB2, TBC1D10A, DNAH9, FCHO2, PIGG, WNT2, LYAR, SPI1, VANGL2, FZD1, CYLD, ATG10, SUPT20HL2, PRKN, PRODH2, DTX1, CRYGB, RICTOR, PRKG2, FZD4, EMX2, EIF4A3, MSN, CTTN, ATP11B, COPS2, MTHFR, GLI3, IFI16, CDCA8, H4C12, GRIN2B, KIT, MT-CO1, NDUFA3, MAPK1, SH3PXD2A, HADHA, SORBS2, PFKL, CPNE7, GPRC5A, TBC1D7, SYT6, IL10RA, COL4A5, CLSTN1, PRKAG2, IL37, KRIT1, SLC9A1, TIMD4, NBN, PPM1E, KCNJ1, PLPP3, CPN1, MMP25, GTF3A, TXNDC15, RGS2, CSRP1, GJA1, SNAI2, PPARG, TERB2, KRTAP4-4, ARAP1, SLAMF1, PIK3CA, FTMT, ATCAY, KCNK1, BMP2, BPGM, CRTAM, SULF2, MARCHF5, PRAG1, CSNK1E, OASL, HS3ST5, BANP, PMPCB, GATA4, HESX1, APOBEC3C, PRKCQ, GNA13, ITGA5, NFKBIL1, CHAMP1, PIK3C2A

Column: peerj-13-20467-s006.xlsx-c5_go_v2023_2_Hs_symbols-Unnamed_83
Genes (1694): EYA2, RPN2, CDKN1A, MYOZ1, KHDRBS1, CCN2, CFL2, HSD17B7, SYT7, NAA35, NEU2, CD3G, MCOLN1, CHST3, ATP2B2, PALLD, DBNDD1, TERF1, MDM4, APOD, ORAI1, MIXL1, CDC20, CALCR, IGF2, PLEK, CDC7, IL23A, CSNK2A2, IL21, SREBF1, GJA1, ID1, GH2, ARHGAP28, FMR1, LUC7L3, IL6, CHMP6, DOC2B, FAXDC2, RHBDD2, IL33, PER1, TSC1, FADD, RPTOR, ARAF, CYBA, COL8A1, DHX29, ORC1, ATP6V1E2, PKIA, PLA2G4A, EHD4, PTGER4, ARL15, CWC27, CCL21, MYO1C, USP45, CRIP1, ALG2, CD74, CKS1B, SPEF1, FUT5, CRLF2, AOC1, DAP, BOK, SNAI2, PROS1, CLASP1, GPHRB, ERBB3, CCT7, KCNQ1, IL7R, PHPT1, SERPINA6, ELANE, MOB4, VPS41, HACL1, GSTM1, SDHAF3, STK11IP, EIF2B2, CD44, ATF7IP, IFT54, PKN1, IGF2BP1, CETP, GAPT, CDK1, KCNE1, VCP, PIP4K2C, AP3S1, WNT7A, CDH23, PPP6R3, USO1, APOC1, SEH1L, PIGZ, SNX10, GNPNAT1, TNRC6A, RALB, SPIDR, SLC25A15, COL11A1, PCDHGA3, PLCG1, CCDC186, SLC7A5, SNAI1, CDK16, CEBPG, IDH1, BTNL8, CTNNB1, HIPK2, STAT3, LPGAT1, PIN1, SLC2A12, CCL2, LPL, RBMX, BHLHA15, GSDMA, PAFAH1B1, BCAR3, ADH1A, EPHA4, RPS6KA2, CDC20B, VPS18, SLC25A22, CFAP44, TDRD6, SGMS2, HOXB4, LDB1, TAOK1, SRF, GDF11, SCARA3, EIF2B5, MAP2K4, FOXD1, MAP3K7, CASK, NDUFAB1, NCF1, RPL26, NAGLU, ATP10D, KPNB1, ASXL1, RB1CC1, EIF5A, AKR1B10, CENATAC, B4GALT1, PPP1R13L, PCDHB15, IL12A, TIMM10, SORBS2, BCL7C, SQOR, HDAC5, MRPS9, CRB2, WNT4, CTBP1, NOD2, GPSM3, APOA2, BGLAP, CD84, FA2H, PACS1, VCPKMT, CREB1, SNW1, SNRPE, CERS2, HSP90AA1, IL10RB, STXBP4, NTN1, LMOD2, CNOT9, MTMR2, ILRUN, KCNQ2, CHTF18, CLDN11, CD164, CYP4A11, ARC, MAGED1, TTLL12, TNR, DIXDC1, C9orf72, CCDC13, ST3GAL1, NCKAP5, SMG1, NACAD, KIFC1, WRAP53, CXCL16, PMAIP1, WIPI1, NUF2, PAFAH1B2, MRPS18A, NPR2, PPY, APOE, PIK3AP1, VAPB, B4GALT2, DHRS4, PIK3CG, DCTN1, BCL6, MMP26, HP1BP3, CD302, P2RY11, NAE1, MICOS10-NBL1, UCHL5, BUB1, DVL2, IRF8, EGFR, XDH, PRTN3, DUSP1, MYH9, SLC6A4, SLC7A7, RECQL5, HEY2, GPER1, TNFRSF11A, PRKCB, CYP46A1, DLST, ITGB3, CDY2B, KCNH7, KDM4D, PYGM, NPC2, HIP1, SRSF1, GSK3A, DAGLB, KCNC3, ATMIN, WT1, CALM3, UBE2O, DGKH, STK4, CXCR1, SGPL1, PIGH, FGL2, ATG16L2, SQSTM1, MLLT11, UGT1A9, TSHB, PIERCE1, LEP, DISP1, HPGDS, ATF2, MAPRE2, NAV3, METTL3, CCT3, PLAG1, ROCK2, ZDHHC17, IGF1R, BCL11B, ST3GAL2, SORL1, KLK4, AK5, PDCD4, APOBEC3D, KRT84, SPACA3, GALT, CBLB, CYB561, BCL2L1, CD70, IHO1, KMT5C, UNG, FAM3D, SCN1B, RBBP7, SLC18A2, PARK7, DTL, TMEM108, POGLUT1, ECSIT, CSF1R, INHBB, DKK1, OR1E1, FGFR2, PIP5K1C, MAEL, RAC2, PGK2, KCNJ8, MED1, DCST1, GBP1, HSPA4L, KCNB2, ARHGAP5, BRSK2, ATP5IF1, SLC1A1, STX7, AQP3, ARHGAP24, INO80C, KLHL25, IL1R1, ATP13A2, APOB, BORCS6, HSPA1B, BARHL1, PGA4, CARF, IFT52, ITGA4, BPGM, PLA2G10, DNER, KRT8, SFRP1, GNG7, CHST8, SLAIN2, C1QB, DRC9, ZEB2, PDXP, CXCL10, LHCGR, COL4A6, AKAP6, SLC7A8, CCT6B, TOP2B, RELA, SHH, MARCHF3, PAF1, GOLGA8K, ATOH1, LIN7B, NR1D1, ARFIP2, MYH6, CADM3, PLXNA2, TNFRSF10C, MKS1, TRPM4, GPR68, ANGPT2, TRIM37, RPL29, UTP25, EEF1A1, G3BP1, EHD1, ALOXE3, HLA-DQA2, CLEC4E, MICALL2, MYO1B, CHRNA4, NOTCH1, HLA-DQB1, GIGYF2, PPM1F, NBN, CERS1, CX3CR1, RPSA, COXFA4, DDR2, BATF2, ARF4, IFNK, PTPRJ, DNAJC10, TLR5, CHRNA7, MCU, EPHB2, PLN, NOTCH2, TMUB2, SMARCD3, KCNK10, SLC16A2, C10orf90, FGF10, DRD1, MED12, EDNRA, GRHL2, CUL4A, BBS1, WHRN, FGB, TLR3, ATP5MGL, FBXO5, SLC9A4, HOXA2, RBP1, ERCC2, KIF26A, DHX36, EFNB1, NLRC3, GRID2, CLDN19, KAT5, CDK5R1, DCDC1, HDAC6, FSIP2, CTDP1, BRCA2, EXOSC5, CCNB1, DDX5, RGCC, CAMKK2, SORBS1, SASH3, NMT1, TMEM147, STMN1, UBE2N, PIK3R1, PLXND1, CARM1, ESRP2, GAA, RAD23A, LOC102724560, IFNW1, DHX9, ATP6AP2, SMAD2, CBFA2T3, NCAPH2, GABARAPL2, CDH1, ATP10B, SLAMF7, SH2D1A, FLNB, DEFB134, CPT2, B3GNT6, CACNA1B, FPR2, OGG1, HUS1, MSX2, CEP89, EFNB2, CEL, RAB1B, DUSP10, JAK2, ZAP70, CACNB2, CST7, FSHB, OPHN1, GCH1, KMT2E, ARHGAP11B, FSCN3, NUP62, CTSH, PLA2G1B, DYNLT4, INCENP, RRP9, PARP1, CHRNB3, MYOZ2, SETMAR, SLC25A33, METTL6, IP6K1, SLC35D2, GBA1, SIN3A, GH1, MAP3K4, POU3F4, BTF3, CLSTN2, SLC6A5, ITIH2, ACSM5, PIGG, LRRTM1, CAV3, KIF18A, KCNK2, NUPR1, COX18, CXCR2, SDC2, SMPD2, PTPRK, NUCKS1, POLR1A, SIPA1, GLA, PRRC2C, SIK1, CHCHD10, WASF2, BTG2, CRYGC, NUDT2, AKR1A1, CYP27A1, DAG1, RPS6KB1, DAZL, TOX3, GJC2, HOXA11, ISL2, IL13, FAM161A, GRIK3, NEDD4L, GDF2, SIX2, GRIK5, KCNC1, CES1, ZC3H8, UNC45B, ITGB2, DUSP22, DEFB110, UBASH3B, ANAPC11, ARID1A, CCDC92, SPRY1, NEUROG3, DGKI, DDX60, BMP4, NDUFS2, TLR7, C4B, ERLIN2, NCR3, IFNG, GSR, ATG9A, FNIP1, CCL18, SLC36A2, MOSPD2, LAMP1, QDPR, OR51E2, COG6, ATRN, NCK2, SPO11, MAP3K12, CHRNA10, PITPNB, DPM3, NGFR, TRMT61A, ROPN1B, SOAT1, YWHAE, TPPP3, EXOSC3, ATP6V1G1, TPX2, STK26, VAV2, INAVA, ATP6V0A2, CDH13, CPNE8, HTR3A, THBS4, H3C15, ACSM1, CLCN6, TNFAIP3, ARFIP1, DAXX, CTNNBIP1, RIMS1, TLR2, DHRS3, SMAD4, KDM5D, CLIC5, CHRNA5, RIOK2, NPC1L1, PHAF1, ASPH, RASSF2, EDN1, BMP6, CAMK4, RGPD5, BBS5, PRKG1, CALB2, GPRC5B, MTTP, XBP1, AIFM3, TUNAR, GSPT1, BANK1, KCNA7, TYR, ARCN1, GORASP2, KRAS, DRG1, HLA-A, MMP9, TAX1BP1, ARHGAP18, ITGA8, FERMT3, TUT4, LPIN1, ARMH4, P2RX1, TGFBR1, VPS25, AP1S2, F2R, SRGN, CTSC, SEMA4G, SLC51B, PRELID3B, ASAH1, PITPNA, F2RL3, RPP14, CD27, GPI, KAT2B, WRN, CHST4, CD200, HTR2A, CYP26A1, NUP42, GGTLC2, KDF1, PLCB1, ITGA2, MARCHF8, SLC45A3, SELENOS, CDO1, PTGER3, GCC2, ARID4A, HMGCS1, YBX1, SMARCA4, GCA, RAD51AP1, RNF144B, CCNI2, SHANK3, FKBP11, NRG1, DDX46, OXSM, BCL7A, MYH7, FRMD8, IFT57, FLOT1, SLC38A4, PIK3R3, MARCHF6, LLGL2, LGMN, TRIM11, VAMP7, BRAF, FSTL1, FBLN5, GPC4, BCL2A1, CDON, GNS, PRKDC, HNRNPK, TRIM32, RIMS3, SYT10, PELI2, CEP57, HFE, SH3GLB1, CEP120, FABP5, ASXL3, WWOX, C1RL, OTOP1, RPS14, ANXA6, MLYCD, LILRB4, NET1, TANC2, SMAD3, IL11, NUP133, AQP7B, PDGFB, DPP6, SEMA3F, SHMT2, CRK, CEP350, RUNX2, CHAMP1, PGRMC2, NCSTN, IDO1, KCNN4, RAPGEF4, ARPC2, LYAR, ILDR2, PLA2G4F, DSP, SF3B4, SPRY2, TMC6, ARHGEF2, BCL2, SHOX2, PLEKHA1, DUOX2, EPB41, BORCS8, CNTN5, SYT5, DENND3, ENO2, MDK, NODAL, CD4, SLC40A1, APOF, RGMA, CSNK1D, CD99, NFAT5, RTL10, AP3M1, GLRA1, ATP1B2, BRD7, CSRP2, CTPS1, CTAGE4, OVOL2, SCNN1A, SELP, GSK3B, SETD7, ENPEP, SRI, LYPLA1, POU4F1, PPIB, ST6GALNAC4, DNAJA1, CBX4, S1PR1, CHRNG, CCDC66, KCND3, DMTN, ECHS1, JAM2, SH2B1, CLTC, GPR37L1, N4BP1, SETDB1, CCND3, CLIP3, SLC37A4, VEGFA, NEUROG1, CASS4, SEC24D, BMI1, CHMP5, HLA-DQA1, BCCIP, EPGN, CD86, TAS2R13, SLC8A1, CUL7, ARHGEF7, MRPL58, PDZD2, H4C13, WNT11, CHMP1A, PPP4R2, MYH10, TUBB2B, SLC35G2, RHOA, ITGB7, SCAMP2, GPT2, PDE12, STIM2, METTL14, MTRF1, YAP1, RELN, PRDX2, KRIT1, CCNG1, GATA5, VTN, BRD4, ZNHIT1, CD24, CETN2, DAGLA, NRDE2, PRODH2, OR13C9, MECP2, VAX1, CAPN2, PTPRS, ECT2, IL20RA, GSTP1, VDR, NELFE, SPN, SCAMP1, SMPD1, PEG10, H3-3A, CD7, RIOX1, CD300LF, ITGAV, FZD5, VIM, CD34, MICOS10, PDK4, CSNK2B, IGF1, ATOH8, TBC1D3, EZH2, EFCAB7, GALR1, RARA, CLDN4, TCF4, ING2, CCAR2, ARHGAP27, CARNS1, MSH6, GPX2, GREM1, RNF125, SFRP2, FKBP1B, TBX2, LTB4R, PCSK1N, NSMCE1, SUPT6H, FGA, CPLX3, BRAT1, TTC19, HSPA1L, CILP, GOPC, GFPT1, CALR, MTR, ARHGAP40, FOXO3, F8A1, NOX5, PHLDB2, SLC22A13, GBX1, PPP5C, H3C3, PRICKLE1, AQP11, CHRNB1, BAG4, EMB, CNOT1, CATSPER2, CACNG4, CARD9, CAPRIN1, SYT9, IZUMO1, CIRBP, LGALS9, CPNE5, FUT8, NR1H4, TF, MAPK14, CACNB4, KIT, LILRB2, BMPR2, PGLYRP4, ITGB1, PRNP, PFN1, H1-10, DPM1, KIF5B, TBC1D26, NDUFA1, DPYSL3, CARTPT, DEFB1, NES, ARFGAP1, SLC25A12, GXYLT2, COL13A1, HRC, MYO7A, TSLP, MIPEP, ANXA3, LRP6, TMED4, TOP2A, CHM, RNASEK, APOBEC3F, CPEB4, GRIN2D, BCLAF3, MSH2, CADPS, ETV2, HTR1E, GTPBP10, MAPK8IP1, LCAT, MARK3, F2, SIRT2, NUAK1, ESRRB, FAT1, CCR6, ANXA1, NLRP10, GJB2, FEZ1, DROSHA, WNT3A, SLX9, FLOT2, PHB1, KCNB1, SCN5A, CIT, DPF1, PIAS4, FFAR2, TAF9B, DDAH1, NDUFB6, LIMK1, USP27X, LRP4, IRS2, GHRL, VIL1, TLN1, PRKCZ, NPBWR2, SLC12A1, GAPDH, ELAVL4, MAK, SLC35C1, ITPKB, SLC12A2, ARTN, SLC12A8, C4A, MIF, VAV3, PROKR1, PPP3CA, KDM2B, SNCAIP, IL18R1, EPAS1, SLC12A5, MRPL9, NKX3-2, IFT140, CASTOR2, PSMB11, XPR1, HOXD4, FANCD2, GRM6, YTHDF3, WNT10B, VPS53, GMFB, WNK2, CALCA, FHOD3, PEX5, CSRP3, DNAJC24, FGD2, KRTAP4-5, RIDA, ARFGEF3, CUL1, ARMCX5-GPRASP2, NANOS3, C2CD2L, CACNG7, RPS2, KLRK1, LRRC47, EPN1, IL2RG, MICAL1, PYCARD, TAF11L11, DNAI1, CPO, ARL6IP1, SEMA4F, NBL1, ALOX15, KANK1, NTRK2, FXR1, RAP1GDS1, TLR6, CAMSAP1, EPB41L3, COPE, PROX1, CELSR2, SAT1, GM2A, NFIB, SFTPD, RAB3A, PF4, TRPC4, SNX20, CDH3, USP49, CSF2RB, GNAI2, IGF2BP3, FZD2, PHETA1, KIF11, MPV17, TMTC4, PABPC1, SPINK5, IKBKB, ATP5PB, FGF12, AP1AR, UCK1, RIPK3, DCUN1D3, ATP1B4, PPARA, CACNG8, FDPS, DPH3, DMD, RB1, AXL, HOXA9, SLC22A1, XCL1, OTUD6B, CCNY, MAPK3, HOXD9, PTH, SPINT2, DGKQ, UBE2K, IFIH1, RDH13, TRPC5, METTL22, TIMP1, CRHR1, GDNF, SELENOK, SPDYA, PRKD1, GATA2, UNC5CL, ELK1, ERBB4, HSD17B10, CNOT10, POU3F2, PAX8, BCAP31, IL1B, CLSTN3, IER3, BAK1, PHLPP2, NNT, APLP2, BUB1B, CCDC88A, PSMC2, TGFBR3, PAX6, GLS2, CASP1, HSP90AB1, NETO1, CHAF1B, HOXA5, ATP2A1, ZZEF1, NCR3LG1, IRF6, PRKN, SERP1, SIRT1, BCDIN3D, FUS, SOX1, NMB, CAV1, SLC45A4, DCAF8L1, SDC4, LAMP3, SLC24A3, NDUFA7, IL4, DCTD, SYNPO2L, IL22RA1, SOX10, BCL11A, SKI, LIF, CSGALNACT1, TMSB15C, BOD1, BOC, JADE1, MID1IP1, CHD5, SMPD3, CNKSR3, HHIP, CHGA, RESF1, ATP4A, KLHL40, IRF1, ATP5F1B, EIF3C, RAD54B, RAPH1, PPP1R8, CBARP, CXCL12, CDKL3, MIB1, OPN3, SRRM1, LHX5, FBXO40, BRPF1, DLG3, LRRC26, P2RX7, FGF4, EP400, CREB5, RP1L1, CHST2, DSCC1, HSPD1, DRD2, NKD2, RPA2, NEO1, HAND1, NPTX1, RNF14, KMT2B, NUCLEOLIN, BHLHE40, SEC24A, SLIT3, DMAP1, ARHGEF5, AK7, EXPH5, NACC2, RAN, PLTP, MAN1B1, TTBK1, RIPK1, SLC26A3, TRPM3, HTR2C, NUP93, TRAK1, UBA5, SIRPA, FASTKD2, TGM3, MAL, ASCL2, CD1D, FOS, DCPS, POTEE, USP14, MARCHF7, VAMP2, TTR, NUP153, TLN2, AURKC, CAPN3, PSMA8, NR0B2, PRKAA1, DEPTOR, CCL26, FBLN2, MCOLN2, LETM1, MYC, LPCAT3, NDUFV3, MST1R, RGS4, DTX1, ATP5MC2, KLHL1, BAP1, MAGI2, DDX3X, CD160, DDT, GAS2, ANXA2, PLEKHA4, ARHGAP35, CXCL8, BECN1, TP53, CDC42, NLRC4, CHMP3, AOC3, GATA3, ECE1, PTGS2, KMO, KCNJ11, FHDC1, KCNS2, OBSL1, ATP6V0E2, PIK3R2, NDUFS1, MYOCD, CD40, C7, FOXC2, DLG4, RIPOR2, TREM2, HELLS, KCNH2, CEACAM1, BKGD, CACNB1, MMP11, TAF9, SIPA1L1, HAUS6, MED31, ITGA2B, LARP4B, PFKM, ATP6V1C1, BORA, INPP4A, SLC7A11, SP8, PSEN1, ATG14, GNAS, ARF1, PLA2G5, ATP5ME, P2RX5, KCNJ10, RGS14, MAP2K1, BCL2L11, CNMD, ADH1B, PLCL2, GNG3, DSG4, CNOT2, EPC1, MBTD1, GHITM, LTB, GJA4, NCOA4, PRKAB2, IFT25, SUMO1, NSF, OCA2, TRPC3, FER, CACNB3, NEDD9, GNAI1, AQP6, CBX5, ARID5A, TXNRD3, SMURF2, EFNB3, TOR4A, FGF18, MT-CO2, MAPK8IP3, TNFRSF11B, CYFIP1, ATP6V1F, TERT, CD81, TIGAR, TRIM28, TESC, PPIP5K1, CCDC62, HEG1, PDPK1, OR10W1, DNAJC19, C1QC, SOX8, EMILIN1, CDH6, COL24A1, PKDCC, BMP5, AVPR1A, CHRM2, EOGT, CHD8, LRFN5, KIF18B, BCL2L10, CAMK2A, LY6K, FBXW7, CNOT7, LIPA, PITPNM1, KDR, IKBKE, AP3S2, CLASP2, CST1, NSUN5, CELF2, GTF2H4, CRADD, BMP7, MALT1, REST, PIGW, ANKRD31, MT-CYB, ATG5, HDHD5, HIP1R, SGTA, COL10A1, NKX2-5, CBFA2T2, COPS3, ATG7, CEBPB, GATA1, RAB11FIP1, SLC39A9, IL13RA2, FRAT1, ERI3, PTEN, STAM, G6PC2, TPR, NPEPPS, ELOVL3, GPR15LG, SLC6A3, NOD1, BBS4, PPP1R3C, PPP1CC, DCN, EIPR1, SLC17A5, SOX11, NAT1, ANXA5, TRIAP1, GNB1, WNT2, FMO4, POLR1B, RHOQ, DKKL1, TMEM106B, CLECL1, NMD3, ECH1, HSD17B8, FBH1, BAG5, ATP5PO, PRDX6, KATNAL2, CACNG3, PRKAG2, CARMIL2, ZDHHC20, SERPINA10, PDGFD, USP17L7, AKR1C3, FOLR2, WAS, DRD4, TRMT5, ARRDC3, CRKL, ASGR2, PPT2, RPL14, HIF1A, ASPA, BCL7B, SLC26A6, ZBTB7A, AR, GPLD1, DCTN3, SIRT6, RASIP1, BAX, CBX7, CPNE4, MT-ATP6, GATA4, DUSP7, UBLCP1, CDC42EP1, ATP6V1G2, PKD1L1, FMNL3, SLC22A4, PRDM1, CDHR5, CLEC4D, PNP, ZBTB7B, IL7, MDM2, NF1, H1-7, IL4R, GDI1, EDN2, PLK1, MRPS35, CARD10, TRIM6, TENT5B, TAF10, PICALM, OR10J5, SSU72L5, MTOR, PTN, INO80, GK2, RAC3, GFM1, RDH11, ZFP36L1, SLC35E2B, CT55, SLC4A4, CERT1, RRP7A, CD177, FEN1, IMPA1, SUPT3H, TSPO, CCRL2, ERGIC1, CHD7, GALNT4, MRI1, ANG, SNX6, PENK, CENPM, USP17L20, DLC1, ZFPM2, CD80, CCL24, HSPA8, ORC6, TIMM29, PTK2B, FCN2, LOXHD1, IARS1, RNF10, ATAT1, MGRN1, UBE2B, HSPA1A, IPO5, SERPINF1, TAF11, NDFIP1, SMU1, LIMA1, OR5T2, HAPLN4, ITGA5, FBXO4, EREG, ANKRD13D, ITGB1BP1, TBK1, LMO4, TFRC, CACNG6, CXXC4, MYOC, EPB41L5, ATP7A, HENMT1, BRIP1, EXT2, CX3CL1, GBP2, PCNA, PSME1, CTSS, DCP2, NRCAM, MYSM1, HADHA, HOXD10, SPAG17, EGLN2, MDH1B, SHFL, FASTKD1, ATP1B1, PFKFB1, PRKCE, HAVCR2, FOXJ1, PIGO, SIGLEC15, GSDME, DEFA6, CDK5RAP2, LATS1, GHRHR, HPRT1, ATF5, SIX1, OXSR1, CIDEB, FZD1, NABP2, RARB
